Source: Rummagene, which extracts columns of genes from supplementary tables. Genes are given as human symbols even where the study used another organism, and not in the table's order.

Genes (6): C6 C7 C2 C5 C3 C4A
Column: 41419_2024_7239_MOESM1_ESM.pdf-1-Unnamed_2

Genes (13): KLF15 NR1I3 GRHL1 ERG CTCF TRPS1 RUNX2 FOXN3 CTCFL IRF1 ZNF263 MYB TEAD3
Column: 41419_2024_7239_MOESM1_ESM.pdf-1-Best_Match

Genes (5): MAFG RUNX2 SPDEF NFYC YY1
Column: 41419_2024_7239_MOESM1_ESM.pdf-2-Best_Match

Genes (5): RUNX2 SPDEF ZNF691 FOXH1 YY1
Column: 41419_2024_7239_MOESM1_ESM.pdf-3-Best_Match

Genes (31): TRAF6 GABARAP RHEB WIPI1 ATG2B ATG4D RRAGC SMCR8 PIK3R2 DAPK2 PRAP1 ATG16L2 PDPK1 NRAS TBK1 C9orf72 PPP2CB SQSTM1 ATG14 BCL2L1 RB1CC1 PIK3CD ZFYVE1 MAPK1 TSC1 BNIP3 ERN1 BCL2 UVRAG RAB39B NRBF2
Column: 41419_2024_7239_MOESM1_ESM.pdf-33-RAB1A

Genes (11): MTMR14 ATG5 ATG9B AKT2 STK11 ATG13 TSC1 ATG4B SNAP29 TP53INP2 ATG16L2
Column: 41419_2024_7239_MOESM1_ESM.pdf-34-ATG2B

Paper: PMC11603335
